Paper: PMC4682390
Source: Rummagene, which extracts columns of genes from supplementary tables. Genes are given as human symbols even where the study used another organism, and not in the table's order.

Column: mmc4.xlsx-Sheet1-Black_Gene
Caption: revealed seven distinct modules representing highly co-expressed networks of genes (Figures 2A and 2B; **Table S3**)  Table S3. Module Gene List for Red and Black, Related to Figure 2
Genes (56): ACTG2 ACTR3B ANXA3 BAG5 BEX2 CHML COMMD7 DACH1 DDAH1 DEPDC1 DOK5 EFEMP1 ESYT1 FAM131B FANCB GLT1D1 GREB1L GRIP1 GRM2 HSPB8 ICE1 INPP5F LAMA1 LRRC4B LRRC61 LYN MAP1LC3B2 MAP2 MMP11 MVD MYL11 NRK NUAK1 PCDH15 PLPPR1 POU3F1 PPARGC1A REEP1 ROBO2 RRP1B SH3BGRL2 SRCIN1 ST6GALNAC5 STK4 TCEAL5 TIMELESS TNFRSF21 UBE2QL1 UCHL5 UQCC1 VGLL3 WEE1 YWHAE ZNF22 ZNF48 ZNF562

Column: mmc4.xlsx-Sheet1-RED_gene
Caption: revealed seven distinct modules representing highly co-expressed networks of genes (Figures 2A and 2B; **Table S3**)  Table S3. Module Gene List for Red and Black, Related to Figure 2
Genes (70): ACTB ACTN1 ADM ALS2 ANKRD40 ANO2 APBB2 BLTP2 C17orf58 CAVIN4 CCDC177 CCN1 CCN2 CCT2 CDH2 CORO2B CSRP1 CTNND2 DAPK3 DMD DPYSL5 EFNB2 ELOVL4 FAM20C FAXC FZD8 GNAZ GPRIN3 HBEGF IRS1 KIF5C L3MBTL2 LGALSL MASP1 MTSS1 NEFM NPPB NRXN1 NTN1 PCDHB12 PCP4 PCYT2 PDAP1 PHACTR2 PIP5K1A PRPF8 PTPRK RABIF RANBP1 RND3 SDK1 SEMA3A SEMA3D SH3BP4 SHC3 SLC25A33 SPOCK3 STK32B SYT11 TASOR2 TMED7 TMEM88 TPM1 TTI2 TUBB3 USP18 ZBTB11 ZFP3 ZNF367 ZNF597

Column: mmc3.xlsx-Top_100-gene
Caption: in gene expression at the NSC state due to CAG repeat length (Figure 1E; **Table S2**)  Table S2. Top 100 Differentially Expressed Genes in HD NSCs, Related to Figure 1
Genes (95): ADAM12 ADAMTS19 ADAMTS9 ATF7 BDNF BST2 CCDC125 CD24 CDH2 COBLL1 COL25A1 COMMD7 CRABP1 CSRP1 CTNND2 DPYSL5 EDIL3 EFEMP1 EGFL6 EYA1 FMO1 FXYD5 GAS2 GFRA1 GLDC GRIP1 HAPLN1 HAS2 HSPB8 IFITM1 IQGAP2 JUN KANK4 KBTBD8 KCNJ3 LAMA4 LHX6 LPL LRATD2 LRRC4B LRRC61 MAB21L2 MASP1 MFAP4 MOXD1 MSX1 MTMR10 NEDD9 NEK9 NKAIN2 NRIP1 NRP2 NRXN1 NTN1 NUP210 PAG1 PCDH1 PCDH17 PCDH20 PCDHGB7 PGF PI15 PLPPR1 PLXNA4 POU3F3 PRICKLE1 PROM1 PTH1R RAPH1 RASL12 RHOU RWDD2B SCML1 SEMA3D SERPINF1 SGCD SH3BGRL2 SHISA2 SIX1 SMOC2 SPSB4 SRRM4 ST6GAL2 TFAP2B TGFBI TMEM119 TMEM132C TNFRSF1B TRHDE TRIM9 TXNIP UQCC1 VEGFD WSCD1 YWHAE
